Paper: PMC11612022
Gene lists read by software from the paper's tables and supplementary files (Rummagene). Names were converted to human gene symbols, whatever the organism studied; row order is not kept.

Column: CAI2-4-e138.nxml-Table_1-Gene
Genes (29): MAT2B, SAT2, AGMAT, DHPS, SMOX, DOHH, SMS, GPC1, OAZ3, SLC18B1, CAV1, SAT1, OAZ1, SLC22A1, SRM, AZIN1, SLC3A2, PAOX, ODC1, MTAP, SLC22A16, ATP13A2, AZIN2, APRT, ATP13A3, MAT2A, AMD1, ARG1, OAZ2
